Paper: PMC5138638
Source: Rummagene, which extracts columns of genes from supplementary tables. Genes are given as human symbols even where the study used another organism, and not in the table's order.

Column: srep38178-s2.xls-Table_S4-Unnamed_0
Caption: Supplementary Tables
Genes (66): AHR, BACH2, BCL6, CCL4, CCL5, CCR4, CCR6, CCR7, CD226, CD244, CD27, CD28, CD3D, CD4, CD40LG, CD69, CD8A, CD8B, CTLA4, CXCR3, CXCR6, EOMES, FAS, FOS, FOXP3, GATA3, GNLY, GZMA, GZMB, GZMH, GZMK, GZMM, ICOS, IFNG, IFNGR1, IL12RB2, IL18R1, IL23A, IL27RA, IL2RA, IL4R, IL7R, IRF4, ITK, JAK1, JAK3, JUN, JUNB, KLF2, LAG3, LCK, MAF, PRF1, PTGER2, RUNX1, RUNX3, S1PR1, SELL, SOCS1, SOCS3, SOCS5, STAT1, STAT3, STAT5A, STAT6, TBX21

Column: srep38178-s2.xls-Table_S5-Unnamed_0
Caption: Supplementary Tables
Genes (87): ADORA2A, AHR, BCL6, CCL4, CCL5, CCR4, CCR5, CCR6, CCR7, CCR9, CD226, CD27, CD28, CD3D, CD3G, CD4, CD40LG, CD69, CTLA4, CXCL8, CXCR5, CXCR6, EGR2, FAS, FASLG, FOS, GATA3, GFI1, GNLY, GZMA, GZMB, HAVCR2, IFNAR1, IFNG, IFNGR1, IL10, IL10RA, IL12RB2, IL13, IL17A, IL17F, IL18R1, IL2, IL21, IL22, IL23A, IL23R, IL2RA, IL32, IL4, IL4R, IL5, IL6, IL9, IRF4, ITGA4, ITGAE, JAK1, JAK2, JAK3, JUN, JUNB, KLF2, KLRB1, LAG3, LCK, LGALS1, MAF, NFATC2, NFKB1, NT5E, PTGDR2, PVRIG, RORC, RUNX1, RUNX3, S1PR1, SOCS1, SOCS5, STAT3, STAT4, STAT5A, TBX21, TGFB1, TNF, TNFRSF18, TNFSF10

Column: srep38178-s2.xls-Table_S6-Unnamed_0
Caption: Supplementary Tables
Genes (82): ADORA2A, AHR, BCL6, CCL5, CCR4, CCR5, CCR6, CCR7, CD226, CD244, CD27, CD300A, CD38, CD3D, CD3G, CD40LG, CD69, CD8A, CXCR3, CXCR5, CXCR6, EGR2, FASLG, FOS, GATA3, GFI1, GNLY, GZMA, GZMH, GZMK, GZMM, HAVCR2, ICOS, IFNG, IFNGR1, IL10, IL10RA, IL12RB2, IL13, IL17A, IL17F, IL18R1, IL2, IL21, IL22, IL23A, IL2RA, IL4, IL5, IL9, IRF4, ITGA4, ITGAE, JAK1, JAK2, JAK3, JUN, JUNB, KLF2, KLRB1, KLRG1, LCK, LGALS1, MAF, NFATC2, NFKB1, PVRIG, RUNX1, RUNX3, S1PR1, SELL, SOCS3, SOCS5, STAT3, STAT5A, TBX21, TGFB1, TIGIT, TNF, TNFRSF18, ZBTB16, ZNF683

Column: srep38178-s2.xls-Table_S7-Unnamed_0
Caption: Supplementary Tables
Genes (17): CD244, CD300A, CD38, CD8A, CTLA4, CXCR3, EOMES, GZMH, GZMK, GZMM, ICOS, KLRG1, RORC, RUNX1, SOCS3, TIGIT, ZNF683

Column: srep38178-s2.xls-Table_S8-Unnamed_0
Caption: Supplementary Tables
Genes (14): CCL4, CCR9, CD28, CD4, FAS, GZMB, IFNAR1, IL32, IL33R, IL6, JAK3, LAG3, SOCS1, TNFSF10

Column: srep38178-s2.xls-Table_S10-Table_S10_Genes_differentially_expressed_between_resting_CD4_and_resting_CD8_T_cell_subtypes_as_identified_by_the_LEfSe_algorithm
Caption: Supplementary Tables
Genes (61): AHR, BCL6, CCL4, CCL5, CCR4, CCR5, CCR6, CCR7, CCR9, CD160, CD226, CD244, CD27, CD28, CD4, CD40LG, CD69, CD8A, CD8B, CTLA4, CXCR3, CXCR5, CXCR6, EOMES, FAS, FASLG, FOXP3, GFI1, GNLY, GZMA, GZMB, GZMH, GZMK, GZMM, ICOS, IFNAR1, IFNG, IL12RB2, IL18R1, IL2, IL23A, IL27RA, IL2RA, IL4R, IL7R, IRF4, ITK, JAK3, KLRG1, LAG3, NT5E, PDCD1, PRF1, PTGER2, RORC, RUNX1, SELL, SOCS1, SOCS3, STAT3, TBX21

Column: srep38178-s2.xls-Table_S11-Table_S10_Genes_differentially_expressed_between_resting_and_activated_CD4_T_cells_as_identified_by_the_LEfSe_algorithm
Caption: Supplementary Tables
Genes (84): ADORA2A, BCL6, CCL4, CCR4, CCR5, CCR6, CCR7, CCR9, CD226, CD27, CD28, CD3D, CD3G, CD4, CD40LG, CD69, CTLA4, CXCL8, CXCR5, CXCR6, EGR2, EOMES, FAS, FASLG, FOS, GATA3, GFI1, GNLY, GZMA, GZMB, HAVCR2, IFNAR1, IFNG, IFNGR1, IL10, IL10RA, IL12RB2, IL13, IL17A, IL17F, IL2, IL21, IL22, IL23A, IL23R, IL2RA, IL33, IL33R, IL4, IL5, IL7R, IL9, IRF4, ITGA4, ITGAE, JAK1, JAK2, JAK3, JUN, JUNB, KLF2, KLRB1, LAG3, LCK, LGALS1, MAF, NFATC2, NFKB1, NT5E, PTGDR2, PVR, PVRIG, RUNX3, S1PR1, SOCS1, SOCS5, STAT3, STAT5A, TBX21, TGFB1, TNF, TNFRSF18, TNFSF10, ZBTB16

Column: srep38178-s2.xls-Table_S12-Table_S10_Genes_differentially_expressed_between_resting_and_activated_CD8_T_cells_as_identified_by_the_LEfSe_algorithm
Caption: Supplementary Tables
Genes (89): ADORA2A, AHR, BCL6, CCL5, CCR4, CCR5, CCR6, CCR7, CD226, CD244, CD27, CD300A, CD38, CD3G, CD40LG, CD69, CD8A, CD8B, CTLA4, CXCL8, CXCR3, CXCR5, CXCR6, EGR2, EOMES, FAS, FASLG, FOS, GATA3, GFI1, GNLY, GZMA, GZMH, GZMK, GZMM, HAVCR2, ICOS, IFNG, IFNGR1, IL10, IL10RA, IL12RB2, IL13, IL17A, IL17F, IL18R1, IL2, IL21, IL22, IL23A, IL2RA, IL32, IL4, IL5, IL9, IRF4, ITGA4, ITGAE, JAK1, JAK2, JAK3, JUN, JUNB, KLF2, KLRB1, KLRG1, LCK, LGALS1, MAF, NFATC2, NFKB1, NT5E, PTGDR2, PVR, PVRIG, RORC, RUNX1, RUNX3, S1PR1, SELL, SOCS3, SOCS5, STAT3, STAT5A, TBX21, TGFB1, TNF, TNFRSF18, ZBTB16
